Paper: PMC3542325
Gene lists read by software from the paper's tables and supplementary files (Rummagene). Names were converted to human gene symbols, whatever the organism studied; row order is not kept.

Column: pone.0053983.s007.docx-0-Gene
Caption: number of differentially expressed genes highlighting the molecular heterogeneity of intermediate responses to chemotherapy (**Table S6**)  Genes differentially expressed between experimental groups before chemotherapy. RQ describes the magnitude of change of each target gene with respect its expression in the experimental group corresponding to the second term of the comparison.(DOCX)  Click here for additional data file
Genes (62): ABCG2, AP1M2, BIRC5, CCDC80, CDC42, CDC42BPA, CDS1, CNTN1, COL1A1, CTNNB1, CXCL12, ELN, EML1, ERMP1, FBLN1, FHL1, FLRT2, FLT1, GALNT2, GAS6, GLI1, HIF1A, HMCN1, ITGB1, ITGB4, KDR, KIT, MAL2, MAP3K20, MAPK1, MAPK14, MAPK8, MMP9, NAP1L3, NDFIP1, NFKB1, NOTCH1, NRP1, OGN, PDGFD, PDGFRL, PODN, PRDM6, PRKD1, PRKG1, PTK2, PURA, RAB11FIP2, RASGRF2, REL, SFRP4, SMAD9, SOCS5, SPARC, SPINT2, SPON1, SSPN, STAT3, STEAP2, VEGFA, VEGFC, ZFHX4

Column: pone.0053983.s003.docx-0-Gene_Symbol
Caption: sequences detected and 49 additional genes of interest to test in a validation assay (**Table S2**)  Genes of interest selected for validation assay.(DOCX)  Click here for additional data file
Genes (78): ABCB1, ABCG2, AKT1, AP1M2, CCN1, CDC42BPA, CDS1, CNTN1, COL14A1, COL1A1, CTNNB1, CXCL12, CXCR4, DUSP1, ECT2, EGR1, ELN, EML1, ERMP1, FAM107A, FBLN1, FHL1, FLRT2, FLT1, FLT4, FOS, GALNT15, GAS1, GAS6, GEM, GLI1, HIF1A, HMCN1, ITGB1, ITGB3, ITGB4, KDR, KIT, LIMS2, LIPE, MAL2, MAP3K20, MAPK1, MAPK8, MMP9, NDFIP1, NRP1, NUSAP1, OGN, PCDH7, PDGFD, PDGFRL, PER1, PODN, PRDM6, PRKD1, PRKG1, PTK2, PURA, RAB11FIP2, RASGRF2, SFRP4, SHH, SMAD9, SMOC2, SOCS5, SPARC, SPINT2, SPON1, SPTBN1, SSPN, STAT3, STEAP2, TNXB, TOP2A, UHRF1, ZFHX4, ZWINT

Column: pone.0053983.s006.docx-0-Gene; pone.0053983.s006.docx-0-Gene_1
Caption: to be repressed in the GR group with respect the BR group (Figure 3A, **Table S5**)  Genes differentially expressed before chemotherapy between the GR and BR groups –Pre-QT (GR vs BR) comparison-.(DOCX)  Click here for additional data file
Genes (43): AP1M2, BIRC5, CCDC80, CDC42, CDS1, COL1A1, CTNNB1, CXCL12, ELN, ERMP1, FBLN1, FLRT2, FLT1, GAS6, HIF1A, HMCN1, ITGB1, ITGB4, KIT, MAL2, MAPK1, MAPK14, MAPK8, NAP1L3, NDFIP1, NFKB1, NOTCH1, OGN, PDGFD, PER1, PRKG1, PTK2, PURA, RASGRF2, REL, SFRP4, SMAD9, SOCS5, SPARC, SPINT2, SPON1, SSPN, STAT3

Column: pone.0053983.s002.docx-0-Gene_Symbol_UniGene
Caption: sequences whose expression was significantly up-regulated after chemotherapy considering all groups (Figure 1A, 1B, **Table S1**)  Differentially over-expressed genes after chemotherapy taking all pathological response groups.(DOCX)  Click here for additional data file
Genes (46): CCDC80, CCN1, CDC42BPA, CILP2, CNTN1, COL14A1, COL1A1, DUSP1, EGR1, ELN, EML1, FBLN1, FLRT2, FOS, GALNT13, GAS1, GAS6, GEM, HMCN1, MAN2A1, NAP1L3, NDFIP1, OGN, PCDH7, PDGFD, PDGFRL, PKD1, PODN, PRDM6, PRKG1, PURA, RAB11FIP2, RASGRF2, SFRP4, SLC44A1, SMAD9, SMOC2, SOCS5, SPARC, SPATA18, SPON1, SSPN, STEAP2, VWA5A, ZFHX4, ZMAT3

Column: pone.0053983.s008.docx-0-Gene
Caption: differentially expressed genes highlighting the molecular heterogeneity of intermediate responses to chemotherapy (Table S6, **Table S7**)  Genes differentially expressed between experimental groups after chemotherapy.(DOCX)  Click here for additional data file
Genes (19): AP1M2, BIRC5, CCDC80, COL1A1, CTNNB1, FBLN1, FLRT2, ITGB1, MAPK1, MMP9, PRDM6, PURA, SOCS5, SPARC, SPINT2, SPON1, STEAP2, TOP2A, VEGFA

Column: pone.0053983.s004.docx-0-RQ_MRL_Post-CT_vs_Pre-CT
Caption: over-expressed genes after chemotherapy as pathological response to chemotherapy improved (Figure 2A, B, C, **Table S3**)  Genes differentially expressed after chemotherapy within each experimental group. RQ describes the magnitude of change of each target gene after chemotherapy with respect its expression before chemotherapy.(DOCX)  Click here for additional data file
Genes (16): MAP3K20, SFRP4, SMAD9, SOCS5, SPARC, SPINT2, SPON1, SPTBN1, SSPN, STEAP2, TNXB, TOP2A, UHRF1, VEGFA, VEGFC, ZFHX4

Column: pone.0053983.s004.docx-0-RQ_BR_Post-CT_vs_Pre-CT
Genes (24): GEM, GLI1, HIF1A, HMCN1, ITGB4, KDR, KIT, MAPK1, MAPK8, NAP1L3, NDFIP1, NOTCH1, NRP1, OGN, PDGFD, PDGFRL, PER1, PODN, PRDM6, PRKD1, PRKG1, RAB11FIP2, RAC1, RASGRF2
